Paper: PMC10847042
Source: Rummagene, which extracts columns of genes from supplementary tables. Genes are given as human symbols even where the study used another organism, and not in the table's order.

Column: 41564_2023_1588_MOESM2_ESM.xlsx-Figure_1d-Figure_1d_Gene_expression_during_Calu-3_infection
Genes (8): CXCL10 RIGI RSAD2 IFIT2 IFNB1 IFIT1 MX2 MX1

Column: 41564_2023_1588_MOESM2_ESM.xlsx-Figure_1j-Figure_1j_Gene_expression_during_HAE_infection_72hpi
Genes (6): CXCL10 IFIT2 RIGI IFIT1 RSAD2 IFNB1
